Paper: PMC3110630
Gene lists read by software from the paper's tables and supplementary files (Rummagene). Names were converted to human gene symbols, whatever the organism studied; row order is not kept.

Column: v1.xml-Table_1-Unnamed_0
Genes (13): IL17A, IL13, VEGFA, IL4, CCL2, IL2, IL10, IL3, IL6, CCL5, CALCA, IL9, IL5
